Paper: PMC12631902 (part 1 of 2)
Gene lists read by software from the paper's tables and supplementary files (Rummagene). Names were converted to human gene symbols, whatever the organism studied; row order is not kept.

Column: ADVS-12-e17148-s001.pdf-1-Gene
Genes (5): SMURF2, WSB1, SIAH2, PRDX5, GPX4

Column: ADVS-12-e17148-s002.xlsx-OVSD_genes_significantly_differ-gene_id
Genes (1865): WNT10B, DTL, EXOC4, TSEN54, FILIP1L, TMPRSS11E, HAGHL, SLC7A11, RDH16, CMC4, B3GALT1, ABCA3, CCDC171, ALPL, NR2F2, ARL2, ATP2B1, KIF22, NOS2, ZNF443, PMM2, SDR42E1, TMEM25, ACSF2, IRF4, SAT2, TNFRSF12A, SIGLEC1, E2F8, HAUS6, BAMBI, TCHH, FOXD4, FGF9, ZNF559, MDGA1, WDR45B, POC1A, PTMS, RUMY3, ZNF674, ADM, KLHL4, JAK3, COL11A2, GABARAP, ZFP90, UBE2C, ACAP3, PAH, PSME2, HCAR1, DDX52, MACO1, ANKMY1, ZNF548, HIC2, GXYLT2, CYP2C18, LIG4, ZNF136, SIL1, ZNF469, PLA2G4B, LHX2, SEPTIN1, ZNF611, WDCP, NME6, PRRG4, AK8, BCO2, BPNT1, HOMER1, MLXIPL, ZMPSTE24, SNX31, CCDC74B, ORC6, ZNF780B, CFDP1, TNNI1, NPM3, RRAD, SFMBT1, HAPLN2, TSR1, SMARCD3, PLXNB3, CYB5A, SCN9A, HYCC1, STRC, ATP2A1, LRIG3, GINS4, SERPINB9, PLEKHG1, TRAK2, TSPAN4, ANO1, COL4A5, SLC25A27, MAP2K5, LIPE, CCNB2, BRCA1, SLC50A1, ZNF273, WDR89, C1QTNF12, CCDC47, LEAP2, TNXB, UNC5A, SKA1, RREB1, ADAM8, CTSZ, ZNF816, ZNF689, ZSCAN31, SPSB3, ITGA3, CORIN, MPZL2, GPX2, GCLM, LRP1B, CFAP44, SERPINA1, SETD1B, ZNF385C, DIRAS3, GAST, PGBD4, HRH1, SOCS3, FERRY3, MSANTD7, ASB9, NME1-NME2, XRCC2, DSC2, ERCC6L2, THRAP3, RBM12B, ZMYND10, FAM227B, TMC4, NLGN3, GALK1, VAPB, ZFX, NIPSNAP3A, WHRN, UBE3C, PELO, PKN1, FKBP1B, GFY, CDC7, HAGH, SPATA32, THNSL1, PDK1, C1orf116, TNFRSF10D, LRIF1, LRRC8C, PROZ, CFAP69, N4BP2, ZNF614, IFNL3, KPNA7, KRT16, GP5, ATP6V1C2, PSRC1, CTAGE9, CHAC1, KHK, HHAT, HRK, MAB21L4, WNT4, CCDC40, BCL7C, CCDC74A, TMEM80, KIAA1549, ZNF552, CST6, TPH1, PNPLA8, KIN, ASF1A, COL18A1, CHCHD6, HEATR9, IMMP2L, PPDPF, NFATC2IP, HAPLN3, OS9, TMEM132A, TTLL6, ZNF843, ZNF41, KRTAP2-2, FKRP, TLR6, GABRQ, STBD1, RSAD1, KRTAP2-3, ZNF324B, ZNF221, ZNF565, CATSPERG, CA2, GALT, AP5M1, LOC128125822, AOC3, CHST3, IL11, CENATAC, RASA4, TIPIN, NAPRT, CDCA3, CPNE9, TNNT2, CATSPERB, ZBTB6, COX8A, SLC10A5, MEIS2, ZWINT, B2M, ZNF37A, WDR86, TPCN1, SELENOP, CYB561D2, LOC112694756, ZNF222, EGFL7, WDPCP, COX19, POLR3A, TFPI, CASP8AP2, IRGQ, CHRNA7, C5orf34, BCHE, DUOXA1, BMP2, KRT38, OGDHL, LIPG, ACTRT3, PSME3, CFAP157, FIBCD1, BDH2, REEP2, CDH1, TMEM59L, H2BC18, S100A16, NUP50, SLC17A8, ICE1, FABP6, SQSTM1, CSRNP1, STMN3, ESCO2, ADAM20, F3, SHLD3, ARC, KDM2A, RPL3L, ZNF84, FUT4, SHLD1, UBE2S, LY6G6C, SEMA4A, ALOX5, LETM2, RASL11A, MXI1, CENPQ, FEM1C, PNPLA7, DDX18, NEK2, MLH3, GJB2, TIRAP, LYPD3, ABCG1, MAPK7, CA11, UNC79, ZRANB1, IFIT1, SELENON, SACS, ASPSCR1, GDF11, PRKG1, PLEKHG2, ZSWIM3, SRSF3, ZBTB7C, UBE2D1, ATP5IF1, ZNF33B, RASA4B, HEY2, NR3C1, ACADM, TTC9B, UBE2E1, BBC3, CFAP52, SLC67A1, LRRC4B, BEX5, GZF1, DCAF6, ZNF248, PPP2R3B, MCM10, OTUB2, PRR19, ZNF28, FSBP, HLA-DRB1, ZNF180, FBXO24, CTXN1, TBX3, IER5L, SNX21, TSPEAR, BORCS7, LYRM2, ZNF764, TRMT10A, SOCS4, CRLF3, CIMAP2, CAPN6, SPOCK3, ADIRF, OASL, CYP4F12, MC1R, NUP188, UGDH, ADM2, IAH1, LOC102724428, ZNF431, ZNF567, MGAM, PCBP3, ARL6IP1, ASAH2B, AXIN2, ID2, THAP9, KBTBD11, UBA7, UQCC3, SHC3, BCLAF1, APLP1, HLA-DMB, ITGA5, KLHDC9, SLC27A1, TEX14, THAP5, WWC3, CCDC121, CITED4, IGFL2, ZNF91, MACROD1, CDK5RAP3, WDR53, CEACAM21, SMPD3, EIF5, PRF1, AJM1, ZFP37, ARHGDIA, CST3, DYRK1B, IZUMO1, ACBD4, ANKRD37, DCST2, ZNF776, ZNF189, GEN1, TMX1, CAPS, PCYOX1L, CDH2, ADGRE2, DECR1, ZNF766, NAT1, EFNB2, SKAP1, ZBTB12, MCM2, SRGN, FOXD4L1, ACR, ZNF79, BBS9, RUNDC1, DIPK2A, KRT37, ZBTB2, TNFRSF6B, CASP7, BRI3BP, KCNJ12, ZMYND8, ZNF225, ACTC1, PTGES3L-AARSD1, AOPEP, CHSY1, HES2, NIPAL1, DLGAP5, HKDC1, SSBP2, CCNB1, SHOC1, PRKCG, SLC1A1, SSTR2, CDC6, H2BC21, TBCD, TPST1, ICAM5, LARGE1, C10orf105, CTSH, C14orf132, KIAA0040, ATF7IP2, TET2, TMCC3, USH1G, SLC20A2, KCNJ1, GMNC, MTERF1, RUNDC3A, ASIC3, PFKFB4, PADI2, SACK1B, CHML, NUP58, AZI2, TSSK6, OXSM, NCAM1, TOR1B, BGLAP, LTK, CCDC142, TERT, PWWP3B, IFT122, MCM4, NECTIN4, SHD, INSIG2, ZNF804A, HIRA, CORO7, ACRBP, SUZ12, IL1RAP, DEPDC4, ZNF572, ZFTRAF1, AGBL5, MOCS3, SAP30L, NLRP5, PSPN, SPRR2D, NOD2, TRPV1, KLRC2, TBP, RAB11FIP1, ISCA1, MGMT, KRT6C, CLEC11A, CDK2, MFAP3, TF, HSPG2, ZFP36L2, AMY2B, FIBP, FAM43A, SBF2, NDUFA7, HMG20B, CHAF1A, LRRC15, NUDT13, NPDC1, TACSTD2, ARHGAP33, TRIM36, ERO1A, CLDN5, RAD51B, ITGA7, TSPAN7, ACP7, ZNF562, ACHE, EFNA4-EFNA3, DPH6, SAMD9, KIF1A, AKR1B10, KCNQ1, REX1BD, SESN2, RHPN2, ZNF852, PRR20G, RNF19A, FAM229B, ARL13B, ASXL2, LRG1, PDE6C, ZNF761, GLIS1, PI15, TTN, POLR3C, SGK2, SHC2, RRAS, POLR2L, IRF9, NUCB1, RAB15, RNASEK, SH2D1B, ZNF557, CXCR1, FBXO10, MVB12A, DSC3, CDKN2B, RAB37, ZNF441, TRIM73, RBM12, MAPK15, MXD3, SH2D3A, PDE8A, C11orf68, SLCO1A2, C2orf72, RIMKLA, AKR1B1, OSBPL7, DHFR, MARCHF10, ZNF480, CYREN, POLD3, FGGY, MBD1, FGFBP1, CLDN23, SEZ6L2, CLSPN, ZNF436, ANO7, DEPTOR, NAV2, SAPCD1, MT2A, ABHD5, HOXC13, KIAA0319, TGM2, TNFRSF13C, ARPC1B, MDM2, APBA1, GPM6A, ZNF600, AKAP6, CCBE1, RECK, IFITM1, SOWAHC, CABCOCO1, LOXL3, BCL2L2-PABPN1, RASIP1, POLR3GL, TPM2, LACC1, RYBP, LTBP4, GNG13, EVL, RNF222, TACC3, GPR176, EGFL8, KCNE5, C3, GGT7, CIMAP3, EBI3, TMEM40, JRKL, P4HTM, SLC31A1, CRELD2, PLAGL2, GBE1, SLC16A13, INPP5D, DNER, RNASEH1, ZNF669, GPR137C, WDR4, MMRN2, TROAP, TMEM154, CKMT1A, CYP2E1, ZNF283, INO80, BNIP3, ZNF587B, GET1-SH3BGR, FAM187A, RNF32, B3GNT8, ZNF750, CABLES1, IL1B, KCNK3, ONECUT3, KIAA1143, MPND, SLCO1B3-SLCO1B7, PEDS1-UBE2V1, STX8, D2HGDH, KIFC2, ZNF792, PMM1, SELENOH, HCFC1R1, MMP10, COCH, GSTM2, EPS8L3, GSDMB, ZBTB26, TMEM144, SPTBN4, GCLC, PEX3, CAPN12, HAL, GRK6, ZNF101, PHKG1, SORL1, HLA-DRB5, CD53, TRAPPC9, LCAT, FAH, SELENOW, CLDN1, RBAK, RPRD2, SNORC, SLC5A5, PLAA, PGLYRP3, ESPN, ZNF267, TCTA, PPP1R8, NME3, AK4, LMF1, ZNF416, BORCS8, ZNF616, REPS2, ALAS1, CCDC28B, TMEM187, ZNF268, METRN, HABP4, GCC1, TMEM256, PRG2, TIGAR, DGKG, OPA3, GNRH1, AP3M2, ZNF791, PRDM11, SYN1, GRAP, NSMCE3, TMEM120A, DLX2, HEYL, ZNF280B, ACTR3B, PIMREG, SYT1, SELL, TIGD2, CFAP77, CADPS2, KCNB1, BCAS3, P4HA1, ADAMTS13, BHLHE40, MFSD2B, EMP1, ZNF317, NBEA, RAD51, RLF, LRMDA, ZNF629, PDGFA, PRAF2, ZFHX3, RNF43, EGLN1, MED1, TSKS, HIPK4, MCM8, RBM47, MTRFR, HNF4A, ABHD12B, MDP1, SNX22, FSD2, APOD, ZNF607, UTP4, CKMT1B, PNPLA2, IFI6, PRR9, TTLL3, CYP46A1, ESRRB, TMEM129, ARMH4, SHPK, POLD4, H2AC18, LIN54, PARP10, RNF223, CNTN1, ATF6B, ZNF525, INO80D, CFB, RAET1E, RDM1, CHURC1, SEPTIN4, FSCN2, KLRD1, MCM5, GLT8D2, TGS1, ZNF473, RAD51D, AOC1, PCDHAC1, RELL2, RANGAP1, CRHR1, MAT1A, TMEM201, ZNF721, MAK16, RUMY2, TRAPPC6A, F10, SLC23A3, SMN2, CERCAM, GINS3, ZNF177, WDR91, SPATA12, SMYD4, HIVEP2, PIK3IP1, NAPSA, LAG3, BLM, DYNLT4, VLDLR, JPT1, ZNF544, CDC25C, TNNI3, FRMD8, VAMP2, BCL2, TJP3, PPM1H, GMEB1, EXO1, ZNF547, MAPK10, NGLY1, NUP54, HMOX1, ZNF350, DOC2A, CCDC148, UBXN2A, DMPK, UPK2, DDIAS, TMEM160, LOC114841035, TBX2, ZNF48, HPS5, ANKRD2, EGLN3, SULT2B1, NCOA5, CYP26B1, BAIAP2L2, APPBP2, HGD, RABAC1, CALML6, DUS1L, FBXO4, ZNF181, BRIP1, DES, C20orf204, TMEM209, PARP8, ZNF124, SLC38A5, RGS6, C3orf38, NAA38, DLX1, TRNP1, USP37, ZNF134, VSIR, GPR146, PGAM1, CFAP92, INTS7, EIF4A3, SMIM29, WNT16, ART5, H1-10, ADAM15, TNFRSF18, KRT13, BACC1, ZFAND2A, CECR2, TNFRSF25, SNX33, ZNF510, LEMD1, GPATCH4, SETD7, KRCC1, NAGLU, H3C10, CCDC110, PSD, SLC25A45, ZNF26, NUDT16L1, NAA40, KCTD14, CDC25A, EVA1B, ALDH6A1, C16orf86, CTSK, EMC9, IFITM2, ANKLE1, PGBD2, JPT2, CDK2AP2, JOSD1, LYPD5, SPHK2, HMGA1, KRTAP2-1, ENTREP2, ZNF146, CPS1, NT5M, RBBP8, IFNAR1, CCDC13, KRR1, RESF1, BCAS4, DCT, DGKQ, ARSJ, SARDH, ERRFI1, HPX, RNF5, RCAN2, EDRF1, FOSB, PTTG1, SH2D4A, EGR2, ZNF14, PEG10, ST6GALNAC3, FUBP1, SMYD3, PIGM, SLC25A13, PDE4B, MTMR6, SEPHS2, CA12, FAS, ABI3, BCL2L11, HBEGF, SLC35D1, RNF26, PPA2, PHF24, SNAPC3, BBLN, EN2, ZNF527, C5AR1, SEC14L4, SLC16A9, WDR83, PSME1, ZNF580, ZDHHC12, PBX1, CCDC78, GPIHBP1, OR13A1, ABRAXAS2, PRDM4, ADPRH, PGK1, GAL3ST1, KLF7, H2AC20, IFITM3, PPFIBP2, ZNF430, DBP, CHAF1B, ATP6V1E2, ASMTL, PIGA, FGF8, CD22, H2AC6, RUMY1, RTBDN, ZNF70, CLDN11, TRMO, TXNRD1, BCAM, CRELD1, PRG4, BAG2, HTR1D, MCM3, TMEM41A, HRNR, PRDM1, NDST1, RNF144B, RAPGEF2, TOPAZ1, KLRC3, MARCHF2, SLC12A5, ZNF594, CLYBL, TIMM21, GNLY, RPS10-NUDT3, ITPRIPL1, DCAF16, ZNF302, HK2, MYT1, KIF26A, ID1, HYI, HSD11B1L, MIX23, MTUS1, NUDT22, RPAP2, DGCR6L, PIF1, SLC25A35, ZNF845, SERPINB2, CPM, H2AX, CADM1, BHLHA15, SYK, FAM47E, TAGLN3, ALG11, ITGAX, LRGUK, PLEKHB1, EFNA2, MSH3, PKD1L2, CHPF2, POP1, SPATA31H1, PRRT2, KDM3A, KLRK1, REC8, LST1, TRAM1, PPP1R3D, TREML4, GAREM1, C3orf80, COMMD6, SACK1H, ZNF320, DHRS2, STON2, SMIM13, IFI27, ZNF550, SAA1, OSR1, GAS6, ZNF654, ARRDC3, IDUA, MFSD2A, ZNF566, SLC38A1, MIMS1, CCDC146, REV3L, FREY1, KLHDC2, ZNF100, ZBTB38, APEH, PAQR6, KRT6B, ZNF786, PLA2G4C, LCMT2, PHOSPHO2, ADAP2, PRPH, SPDEF, ZNF235, WBP1, MMP1, CCNE2, FOSL2, MYRIP, CALB1, TTC21A, UBE2V2, PGAM4, PEX39, ZMAT1, BLOC1S1, DCLRE1A, OXSR1, XKRX, DRAP1, CSF2, FBXW4, FMN1, ATG16L2, CCL5, KCND1, ZNF329, ZNF618, COL20A1, NHSL1, PTOV1, CTAGE15, FKBP15, NUDT6, HEPH, TRIM54, HLA-DPA1, HLA-B, ZBED8L, IFT140, NKAPD1, QPRT, DDIT4L, IL12A, P3H3, GALE, VDR, CCN2, FBXO42, ZNF701, CTDP1, TMEM106A, ZNF440, SLC2A1, SYNDIG1L, PPIF, CHAC2, TMEM134, ELF1, ANKRD24, NPAT, KCTD11, OPN3, LPAR5, ZNF215, SURF1, NDUFS7, ADSS1, DCTN3, ZBTB21, CDKN3, INSL3, CREG2, HS6ST2, PLAC1, PPM1D, TRPV6, MEGF8, PTGES3L, COL7A1, ZNF518B, TSC2, BEND3, INKA2, KIF18A, FIGN, ZNF860, DNHD1, DHRS11, SMTN, LHPP, ANKRD11, MARCHF4, SEMA3E, PPM1J, FBXO30, ZNF862, ZBTB1, MED20, EPHB1, USP16, HMGN5, ZNF680, LTB4R, PRSS8, LOC124900192, NCMAP, MATN4, EOLA1, PCDHGA11, EMID1, ZBTB4, LDHA, TCF19, HBE1, SPEN, COMTD1, DMRT1, GSDMD, CARMIL3, CRYL1, BEX3, C21orf91, ALPK1, AGGF1, NDUFB10, BRAT1, ZSCAN5A, NR4A1, TIMM17B, ZNF417, PDK3, CORO7-PAM16, NR4A3, FAM89B, MAP3K4, FAM229A, E2F1, CEBPA, IL6R, SLC16A6, EGR3, RYR3, BRI3, NSRP1, NBPF3, ADGRV1, MKRN2, CRACR2B, H2BC11, CTAGE8, HLF, LAT2, SGK1, CPT1C, HLA-DQB1, CEACAM1, CD72, TCAIM, ISOC2, TNFAIP8, IFI27L2, WNT5B, ZSCAN29, TRIM32, RHBDL1, LINC02210-CRHR1, PSMB9, TMEM269, RASSF6, GCNT4, ACBD7, PSORS1C2, GSTK1, GABRE, CIMIP5, IL18R1, CSF3, PTGS2, MMP11, VGF, ID3, GRB7, N4BP1, IFIT3, LGALS1, SERPINB8, SUN2, KBTBD8, ZSCAN32, FAM120C, STXBP5, ZNF35, GXYLT1, ILDR2, UTP14C, ODAD1, SLC9A9, NAALADL1, CUTA, SLAMF7, UPB1, COPG2, RUMY4, FOXD4L4, ZNF493, FRY, TENT5B, PELI3, UHRF1, USP1, LATS1, PAGE2B, KCTD7, GAMT, PODXL2, GRIN1, MAGEA1, AKR7A2, YJEFN3, LGSN, OBSL1, TM4SF19, USP53, ZBED8, PTPRM, ROGDI, PSPC1, FIGNL2, NDUFB7, CIART, STC2, DRD4, S100A13, HIPK3, PROM2, UPRT, PRIMA1, TMEM178A, METTL27, DCBLD1, CTAGE6, CYP4F3, WNT3, NRP1, KIF17, DGCR8, ATRNL1, ERVMER34-1, LCN2, LYNX1, RBPJL, POFUT4, KCNJ14, GPR75, MED22, ZFAT, SLC6A9, CEP72, TMEM74B, ZC3HAV1L, NECAP1, DNPH1, PER1, CSTPP1, TMEM8B, ZNF292, EDA, STK36, MSRA, SLCO1B3, SAA2, H2BC12, VWA5B2, PPP4R3A, GRAMD1B, JDP2, ACSL5, DSCC1, TIMP1, CALCR, REM2, SAMD10, PBXIP1, ADGRF4, CPE, RBBP9, CRYM, KLHL41, POLE2, NKX1-2, MSH5, DUSP19, VEGFC, FOXA1, GDPGP1, SKIL, FASTKD5, TRPM4, TNK1, KRT6A, KRT9, PRMT6, DNAJC4, CYB5R4, IL10RA, FSD1L, KPNA2, PDE4C, NTN5, FAIM, SAMD4A, ATL1, BMP6, MANBA, TMEM231, CTU2, LEMD2, MSS51, SLC4A8, ZC3H12C, ZNF45, ENO2, ZNF92, FAM167A, LPAR1, SPRY1, IFT70A, PDZD7, LGALS9, GAL3ST4, ZNF808, CTAGE4, H2BC4, TMEM91, FUT2, HCN4, TIPE1, MAN1C1, NDUFA2, ZFHX2, ZNF695, SLC30A6, C6orf141, STARD10, CENPK, FGF17, ZNF613, SCFD2, EXD3, TMEM132B, BTBD19, ALDH4A1, VAMP5, FHIT, CCDC85B, ATAD2, CNTFR, SYDE1, UBALD2, BMAL1, ARFRP1, ZNF200, BLOC1S4, NT5DC4, CHMP2A, VANGL2, GPR143, CDK5R1, AKR1C1, PALM3, MASTL, NDUFAF3, FGF1, WSB1, CRYGS, ZNF426, ZNF530, SFXN2, GPX1, WNT7A, HYPK, FOXD4L5, MIS12, KIF18B, CPNE1, HLA-DQB2, KNDC1, GYS1, RASSF2, DNAAF11, C19orf85, ZP3, TIGD7, TMEM125, CDC20, SERHL2, EMSY, RAET1L, CREM, CD151, CATSPERZ, ZC3H4, SFR1, TOE1, AGT, SACK1D, TMEM265, SH3PXD2A, C1QTNF3, ZNF502, VSIG10, MARK1, KCNQ4, FNIP2, SULT1C2, FOLR1, ANKRD34A, SERPING1, ZNF747, STUB1, MYB, ITIH2, HLA-DMA, SCARF2, ZNF585B, GNB1L, P2RY2, BLACAT1, SELENOM, OR51B4, CNTRL, CMYA5, CACNA1G, MIF4GD, AIG1, ZNF765, TCEA2, DGAT2, COLQ, MYLK4, SPATA13, PLIN2, ENKUR, ISY1-RAB43, MTRR, CTHRC1, PDGFB, MIEN1, ZNF770, SIRT3, ARHGAP11A-SCG5, TP73, RBCK1, TMPRSS6, AP3S1, POLR3G, MYCT1, TFRC, DPYSL4, EIF1AX, PIGW, ACSBG1, GPAT3, EPPK1, MTBP, CALY, ZNF543, BNIP3L, SAXO4, DERPC, IGFN1, GJA3, ZSCAN20, SAT1, LDOC1, DCUN1D1, NCAPD2, ZNF468, CBX4, CDC25B, DUSP1, DCLRE1B, SPTBN2, MUC13, FAM111B, KLF5, BCL11B, SIRPA, L3HYPDH, CHPF, B3GALT9, TRAM2, IFT52, SEMA4B, TBC1D26, GTF2H1, ACSM3, ZNF561, ZNF85, SLC39A11, GCHFR, CDC45, ZNF586, E2F2, WDR76, BCAS2, CHST4, SREK1IP1, ST3GAL2, CXCL5, CXCL8, SKA3, CA13, TDG, ZNF195, ZNF708, BTC, ITGA1, TET3, EFHC1, GATA6, TAPBP, SIK1, MAGEA2, MAMDC4, ZACN, ZNF485, ZER1, PROB1, IFIT5, H2AC19, AK7, WNT9A, LBX2, ZCCHC12, RAB27B, GJD3, USP12, RNF170, TUBB4B, KIAA0408, YPEL3, PPIC, SLPI, AURKC, STAT1, WNK4, LY6K, PYROXD2, PSMC3IP, ADCYAP1R1, PNPLA6, MREG, ZNF738, TMEM219, ETHE1, MAST4, ASIC4, S100A6, AKAP5, ALKBH8, EBF3, OR7D2, MAPK12, ABLIM1, ASPHD1, SRSF8, ZNF658, ULBP1, GCOM1, NEFL, NDUFV1, SESN3, LILRA6, PLOD2, IFT43, GNA12, TSTD1, DCXR, H3C6, TUBAL3, PLGRKT, SYTL1, LAMA3, MKX, RAB26, DHRS1, IPPK, UBAP1L, POMZP3, BRCA2, LYRM1, BST2, RNMT, SRPK3, SYT5, H2AJ, MAP2K2, SULT1A1, AP1M2, PAK3, MMP28, LASP1NB, NIPA2, SERPINE1, FAM110C, DDX25, HSPA6, PLCXD2, MCRIP1, TAFAZZIN, IBA57, CPQ, LRRC39, PCNA, PPP1R3E, ZNF850, PNMA2, LDLRAD2, KIF20A, MROH6, ZSCAN22, GPX4, N4BP2L1, ZDHHC14, SFXN5, ZNF254, LOC400499, SYN2, ADAM12, RSRP1, FLG, ZNF519, STK38L, C2, GRN, YBX2, BDKRB2, TM7SF2, OVGP1, SEMA3G, ZFTA, POLR3F, CENPA, EPHX2, UCN, LRRC8D, APC, ESCO1, BIRC5, MAP2, PRPF4, CTR9, MYD88, ZNF655, CKS2, BNIPL, P4HA3, FBXL15, CLDN14, OSBPL5, IL7R, GPI, DPYD, KIAA1614, ZKSCAN2, ZNF697, COL12A1, PLK1, EID3, POC1B-GALNT4, TRPM5, TAFA3, FGD5, TRAPPC1, ADPRHL1, TTC9, FZD2, HILPDA, ZNF107, FITM1, HIVEP1, CYFIP2, WAPL, PEX6, PAG1, KLHL27, LOC127933115, AP4E1, ANKRD22, CR2, MORN2, RAD18, CD55, UNC5CL, BUB1, ZNF75A, ZNF33A, RIC1, CIT, PCCA, DNM1, KREMEN2, AMH, PLA2G10, ZNF551, TMEM42, CCM2L, GOT1, ZNF223, KCTD20, PSMD12, SPIN2B, IRAK4, SACK1A, KLK14, RNASE1, ZNF780A, METTL25, PADI3, TLN2, MYBPC2, RNF138, IFITM10, ARRDC1, LSMEM1, UBE2K, CD74, SNRK, ZNF799

Column: ADVS-12-e17148-s002.xlsx-OVSD_genes_significantly_differ-gene_name
Genes (1871): DEPDC4, ATRNL1, CCN2, TAFA3, EIF5, RGS6, GFY, CLDN1, SPDEF, ZFAT, SLC30A6, WDR91, FAIM, ZBTB4, FRMD8, TMEM125, MYB, CTXN1, ASMTL, C5orf34, ZNF85, SPATA32, RNF222, GNB1L, TRPM4, GRAP, TMEM129, ABLIM1, PRPF4, HBE1, ADAM20, BEND3, MEGF8, GAREM1, UBE2K, SEPHS2, SMTN, TSTD1, RBAK, C16orf86, PCDHGA11, DPYSL4, LGSN, PRRG4, C2, AURKC, UNC5CL, KRT6A, RYBP, MFSD2B, MUC13, D2HGDH, DSC2, CYFIP2, INO80D, E2F2, DDIT4L, ZNF799, BCL2L11, UPK2, TCEA2, CHAC2, RNF26, ZMAT1, ZFHX2, SERPING1, PLK1, IL12A, RASA4B, CHRNA7, ZNF567, GSTM2, KIAA1614, ZNF561, RTBDN, ERO1A, LCMT2, MMRN2, B3GNT8, ATP6V1E2, JPT2, BTC, BORCS8, IFITM2, TMEM134, FBXW4, PPM1D, ZNF91, USP12, PSME1, KRT16, TRAM2, CSTPP1, ZNF611, TACSTD2, TMEM187, ASPSCR1, SYDE1, CHST4, TTLL6, TMEM154, PPM1J, PHOSPHO2, KPNA7, NT5M, FBXO30, SETD7, MDGA1, SLCO1B3-SLCO1B7, FBXO24, MDM2, TTC9B, SURF1, THNSL1, TOPAZ1, SESN2, APOD, SNAPC3, SLC38A5, RBBP8, ZP3, DRD4, USP37, KIFC2, ASXL2, PLEKHG1, DHRS2, PEX39, ARL2, MAT1A, MCM10, C20orf204, MPZL2, ZNF618, GMNC, NCMAP, MC1R, CYB5A, TNFRSF13C, ZNF792, NR2F2, SFXN5, SPEN, CCDC47, MMP28, ARFRP1, ZNF845, VEGFC, GDF11, WDCP, LBX2, KPNA2, NCAM1, RNF19A, CATSPERG, DGCR6L, SFMBT1, ACTRT3, C3, TMEM265, CCDC74B, KLF7, NUP188, COL7A1, CALB1, DNER, BHLHA15, DUS1L, EPS8L3, CD72, TRIM36, CD22, PFKFB4, GPR176, FRY, CCDC13, CDC25A, GABRQ, COL4A5, PMM1, FAH, SLC1A1, PBX1, TET3, H2BC21, KIAA1143, CCL5, CDCA3, FAM229B, CLYBL, MYBPC2, SH2D3A, ZNF655, CCNB2, TMEM219, TMEM74B, SMPD3, MDP1, SIRT3, SYNDIG1L, ZNF559, OVGP1, MOCS3, IL10RA, WAPL, MSS51, HABP4, NSMCE3, ABHD5, PRG2, AGT, IRF4, RBCK1, CLDN14, EXO1, DCAF16, WBP1, FAM89B, SYT1, CLDN11, MAB21L4, TRPM5, ZNF493, DLX1, TMEM25, FASTKD5, NSRP1, GSDMB, RBPJL, LYRM2, MFAP3, MACROD1, AGGF1, NDUFAF3, SLC2A1, EXD3, IL1B, HLF, DNPH1, TOE1, EIF1AX, AKAP5, KCNJ1, GCOM1, NR3C1, TM4SF19, PRKG1, ARL13B, FGF8, MASTL, CHMP2A, ZNF33B, SLC50A1, ERCC6L2, OXSR1, CYP4F3, SRSF8, KRT6B, BNIP3, FAM110C, IFT140, PRPH, CUTA, BEX3, BCAS2, FOLR1, PLA2G10, ZNF35, IDUA, TXNRD1, CSF2, SAPCD1, ESCO1, DSC3, H2BC11, ZNF223, LST1, MAP3K4, ZNF766, SPATA13, PEDS1-UBE2V1, ZNF45, WDR86, RBM47, RPRD2, HCFC1R1, CALY, RAD51B, TFPI, FBXO10, SACK1D, TOR1B, KLHL41, PTMS, IFT122, GAST, ZNF543, TRMO, ABHD12B, ACAP3, ISOC2, TMX1, CYP2E1, EGR2, CPNE1, KCTD7, HNF4A, ZNF48, ZNF629, F10, COL12A1, QPRT, UPB1, PRSS8, ONECUT3, FUBP1, TMEM40, ZNF136, B3GALT9, PEG10, YPEL3, KBTBD8, CCDC40, ZNF302, ZNF566, GRK6, HAGHL, WNT5B, CIART, RUNDC3A, CITED4, ADM2, ROGDI, CDC20, SKA1, ZNF658, LSMEM1, MTERF1, STUB1, OPA3, CA13, DCBLD1, BAMBI, KIF26A, KCNK3, TLN2, ARRDC1, ZNF254, CAPN12, EMC9, EOLA1, CHSY1, CABCOCO1, NAALADL1, ARPC1B, GAL3ST1, KLHDC9, PSPN, DLX2, ZCCHC12, BBC3, PRR9, TMEM132A, LRG1, CD53, MBD1, TTN, AKR7A2, FKRP, TMEM201, ABCG1, RLF, DSCC1, CPNE9, HLA-DQB1, ZNF860, TRAM1, IBA57, MKRN2, PLAC1, ZNF37A, ZNF613, TMEM91, OASL, RUNDC1, MTUS1, FHIT, STXBP5, GMEB1, TSSK6, ZNF215, ZNF680, ATP6V1C2, ZNF320, ZDHHC14, KIF18B, RNF32, ACP7, LHPP, RNF170, ITGA7, H2AC19, STON2, SULT2B1, EXOC4, LRMDA, PNMA2, KRTAP2-3, ZNF502, CMYA5, FMN1, DPH6, PLA2G4B, FKBP15, TSC2, KRT9, SH2D1B, CST3, HSPA6, SHLD3, PCNA, PRRT2, PNPLA7, FABP6, ZNF780A, WNK4, ZNF689, FERRY3, ZNF84, IL7R, RUMY1, DERPC, ADGRE2, KCND1, CPM, GYS1, ZNF695, APEH, H3C6, LAT2, DCXR, MAMDC4, PGBD2, NDUFS7, EVL, ZNF850, CORO7-PAM16, PAH, DGCR8, CRYGS, NECTIN4, SAMD9, ZNF614, SELENOM, CNTRL, LINC02210-CRHR1, ZC3H4, DNHD1, FGD5, POC1A, ZNF708, CENATAC, ART5, IFT52, EPPK1, TNNI3, TAPBP, HYPK, PLXNB3, PPP1R3E, TBP, TCF19, H1-10, ZMYND10, PSRC1, CDC6, MGMT, N4BP2, HK2, TIRAP, UBA7, ZNF530, ZNF70, MIX23, ADAP2, PALM3, RHPN2, TNNT2, EDA, ZNF747, NME1-NME2, ZNF92, GLT8D2, ISY1-RAB43, NPDC1, HLA-DRB5, ANKRD34A, CKS2, KRT38, FGF17, KIF22, CHAF1A, HMGA1, BRI3, ZNF738, ZNF79, RDM1, PLCXD2, ALPL, EBF3, RANGAP1, SERPINB9, WDR76, CD55, ICE1, PHF24, GXYLT2, NUDT13, PTGES3L, SPTBN2, ZNF586, OR51B4, VLDLR, ZNF697, ACBD7, FAM227B, ZNF550, PEX6, ZNF776, ADPRH, ZNF786, CXCL5, PNPLA6, DEPTOR, HAL, ZNF594, CHPF2, TDG, UBXN2A, PI15, BNIPL, CTAGE15, C3orf38, FKBP1B, NDUFA2, RIC1, PARP8, PELI3, NIPA2, SLC23A3, BRIP1, CCDC78, MTMR6, HMG20B, ZBTB6, GCLC, NIPAL1, USH1G, SLC16A9, LOC128125822, H2BC12, TREML4, UGDH, NAA40, UPRT, SEMA4A, MARCHF10, C11orf68, GJB2, BORCS7, TUBB4B, PTGS2, METRN, MACO1, BORCS8-MEF2B, DLGAP5, RAB26, CATSPERZ, ALDH6A1, INPP5D, IFITM1, TNFAIP8, BCLAF1, PHKG1, ZNF268, LIN54, ZNF225, SIGLEC1, CHST3, BDKRB2, EPHB1, DCLRE1B, E2F1, SKAP1, ACR, KHK, VSIG10, ZNF616, SLC6A9, ZNF562, HEATR9, BCL7C, PARP10, KIF18A, KLHDC2, AKAP6, CRLF3, MARK1, CERCAM, TRAK2, TTC21A, RBM12B, CTSK, WDR4, ZNF580, PTGES3L-AARSD1, REM2, DECR1, CYP4F12, FGFBP1, SEMA4B, CFAP77, PGAM4, S100A13, DNAAF11, SAXO4, TNNI1, SOCS3, HIC2, PSMB9, SAMD10, SAMD4A, TNFRSF10D, SIL1, SYN1, FZD2, NECAP1, DGKG, LAG3, FILIP1L, LOC114841035, H2AC20, HCAR1, GRIN1, RAB15, KCTD20, GPR143, GP5, HLA-B, RAET1E, LDOC1, BAIAP2L2, MAPK10, CDH2, GPI, CTSH, RYR3, SULT1C2, NBPF3, MGAM, ZNF780B, LDLRAD2, PLAA, KNDC1, DNAJC4, AKR1B10, ZNF195, INTS7, NPM3, C3orf80, ZNF431, CTHRC1, PADI2, C6orf141, IZUMO1, RNF5, PKD1L2, BUB1, ZNF510, CDC25C, SLAMF7, GAMT, TIMM21, PROZ, ADPRHL1, ARHGDIA, RELL2, NDUFB7, MAP2K2, TRAPPC1, EFNB2, SLCO1A2, LACC1, POC1B-GALNT4, DHRS11, RAD18, GRN, ITGAX, SYTL1, ADAMTS13, NME3, FSD2, SH2D4A, PDZD7, ABRAXAS2, PDGFA, CFAP92, POLR3F, PSMC3IP, CIMAP3, CLDN5, PLA2G4C, RESF1, RNASEK, SLC5A5, LRP1B, RIMKLA, ZNF721, PLGRKT, TMEM256, MCRIP1, CBX4, STX8, FUT4, ESCO2, PDE4B, TMEM80, GCNT4, MAP2K5, RNASEH1, PNPLA2, FBXO4, ADSS1, HIPK3, MXI1, DUOXA1, MEIS2, TRNP1, PMS2, OXSM, TMEM132B, BCO2, PEX3, STK36, RUMY4, PPDPF, KRT6C, DHFR, STMN3, NT5DC4, ZNF324B, PRDM4, ZNF480, CSRNP1, AOC3, FAM229A, PGK1, LCN2, VANGL2, EGFL8, ZSCAN22, MTBP, AOPEP, SERPINE1, RABAC1, DYRK1B, CDK2AP2, CAPS, ZNF440, TMC4, WDR89, SREK1IP1, BCAS3, SACK1B, PAG1, SEPTIN1, WNT7A, HRNR, TMEM120A, BGLAP, SMYD3, ZMPSTE24, PBXIP1, ZNF426, HSD11B1L, REX1BD, IL18R1, PKN1, ANKMY1, LARGE1, CTSZ, SLC20A2, CPE, PTPRM, LY6G6C, ZNF527, KRCC1, TEX14, SERPINB8, EGFL7, TSKS, RSRP1, SEC14L4, ZNF417, CHPF, KRT13, HOMER1, WNT4, SPHK2, RAB27B, CLEC11A, PELO, RHBDL1, CSF3, PRDM11, SHD, LIPG, ZNF222, NUP58, JAK3, HAPLN2, CADM1, ITGA3, MATN4, ARSJ, PAK3, COL20A1, NDUFV1, GRB7, CXCR1, STBD1, KBTBD11, CTDP1, IFI27, SOCS4, CTAGE4, IMMP2L, CEP72, KCNB1, RPL3L, ODAD1, ZNF862, ACSL5, TMCC3, SPRY1, ZNF552, DDX52, S100A16, BMP2, MAPK7, PSD, KLK14, ENTREP2, KCNE5, ZNF124, ZNF267, CABLES1, SULT1A1, SRSF3, OSBPL5, ZNF600, MSH3, NRP1, LPAR5, JDP2, EGLN3, MYLK4, ZNF221, LOC112694756, POLD3, ACBD4, HMOX1, ZNF416, SHC3, RNF43, ALKBH8, LPAR1, EFHC1, ZBTB7C, KIAA0040, SLC39A11, PIGW, FOXD4, NR4A3, SMARCD3, ZFTRAF1, DDX25, RREB1, DTL, ZNF329, TBC1D26, FOXA1, ESPN, APLP1, ZNF33A, KDM3A, GSTK1, NCAPD2, RAD51D, NLGN3, RUMY3, TLR6, KCNJ14, DUSP1, ADAM8, HILPDA, INKA2, BRI3BP, RBM12, ATL1, P2RY2, SHPK, AMH, FAM47E, NUP54, NDUFB10, EIF4A3, NFATC2IP, TMEM41A, KRTAP2-1, ZNF804A, ZNF519, ZNF292, ALG11, MFSD2A, UTP4, SAA1, GCHFR, HMGN5, ADGRF4, EMSY, CDH1, ASF1A, FAM187A, C2orf72, STC2, SACK1A, AK8, SYK, MAST4, ZNF107, ANKRD22, WDR53, PPFIBP2, JRKL, C21orf91, SPRR2D, ZNF180, MXD3, PGAM1, EDRF1, CATSPERB, SHC2, TMEM269, KCNJ12, GZF1, TNXB, HAUS6, CR2, OPN3, TTLL3, ZNF852, MAGEA2, NHSL1, AK4, ABI3, ZKSCAN2, AXIN2, ZDHHC12, WWC3, DPYD, ACADM, INSIG2, P4HTM, SLC38A1, SNX33, E2F8, CFAP52, SLC16A6, CRELD2, ZNF235, RNASE1, EFNA2, SHLD1, B3GALT1, BLOC1S1, SIK1, AP5M1, ACTR3B, ATP2A1, FREY1, TMEM42, BMAL1, UBALD2, ARC, SNX31, PLOD2, EVA1B, TMEM231, KLRC3, BHLHE40, TNFRSF25, CA11, COL11A2, BRAT1, THAP9, C5AR1, PROB1, CYB5R4, CYREN, BST2, PCDHAC1, LCAT, MSRA, P3H3, SPSB3, CAPN6, KIAA1549, KIAA0408, SNORC, PCBP3, LRRC4B, DUSP19, SELENOP, CEBPA, SMIM13, H3C10, GNA12, SGK2, ABCA3, ZMYND8, SPOCK3, GNLY, MIF4GD, CENPA, FOSB, OSBPL7, ORC6, SMYD4, LILRA6, NAV2, ZNF248, S100A6, PCCA, FUT2, PAGE2B, DOC2A, ENO2, GABRE, PPIC, RASSF6, BTBD19, COMMD6, PLEKHB1, BRCA1, CENPK, CTAGE8, PTOV1, ITGA1, POLR3G, VWA5B2, H2BC18, TMEM59L, HEY2, TRIM32, RPAP2, STAT1, WDR45B, SLC16A13, CPQ, ALOX5, BBLN, ZNF551, KLHL27, PSPC1, TSEN54, IFITM3, USP1, ZNF587B, CDC25B, SNRK, EMP1, GLIS1, ACHE, ATP2B1, PIGM, CEACAM21, LRGUK, RRAD, KCTD14, BCL2L2-PABPN1, TSPAN4, PRR19, CDK2, PLIN2, PYROXD2, FOXD4L4, NUCB1, PDE8A, TAFAZZIN, MPND, MIS12, FIBCD1, CCM2L, ISCA1, MREG, CRACR2B, TSPAN7, BEX5, DGAT2, USP16, ZNF764, KCNQ1, TTC9, HEYL, BDH2, HHAT, ZNF385C, LEMD2, MYCT1, KCTD11, ZNF585B, HKDC1, FAM167A, TPCN1, KLF5, POLR3A, RAET1L, ZNF101, LOC127933115, IFT43, RAPGEF2, CYP26B1, MAK16, BIRC5, RBBP9, SELL, MCM8, ZNF75A, L3HYPDH, UCN, ZNF654, CMC4, ACSBG1, B2M, SPIN2B, PRKCG, SMIM29, UBE3C, IER5L, MAP2, UHRF1, DES, GCLM, HIRA, LTK, SYN2, CHAC1, ANKLE1, ZNF565, ZNF317, TNFRSF6B, TPH1, MYD88, ERVMER34-1, SESN3, LETM2, CIMIP5, C19orf85, MVB12A, FNIP2, ARMH4, ANKRD24, ZRANB1, CDKN2B, BCL2, POFUT4, ITPRIPL1, WSB1, PRF1, AOC1, CFAP157, CFAP69, TAGLN3, HEPH, PDK1, NLRP5, PMM2, TNK1, CPT1C, COL18A1, FIGNL2, PRIMA1, METTL27, ASIC4, CASP7, OSR1, EFNA4-EFNA3, ADIRF, SLC27A1, IFNAR1, BLACAT1, CCBE1, KCNQ4, DCT, SEPTIN4, SLC31A1, IFIT1, ASAH2B, SLC25A35, MYT1, ILDR2, TRPV1, GINS4, NEFL, EPHX2, NGLY1, TIPIN, OR7D2, SLPI, H2AJ, MYRIP, DGKQ, REC8, ZNF28, MCM3, MORN2, KLHL4, LGALS1, NUDT16L1, VAPB, PTTG1, IFT70A, COLQ, PADI3, PAQR6, LRIF1, PGBD4, SEMA3G, DCLRE1A, KIN, SELENOH, CORO7, CRYM, MT-ND6, COCH, BCHE, ZNF669, ZNF518B, RNMT, PRMT6, NOS2, XRCC2, NUP50, TIMM17B, GALK1, ATAD2, LOXL3, KIF20A, BMP6, CCDC28B, CYP2D7, PNPLA8, ADCYAP1R1, MAGEA1, TIPE1, DCUN1D1, LRIG3, PROM2, ZNF26, IGFN1, HGD, OBSL1, CFDP1, ERRFI1, DYNLT4, XKRX, LY6K, ZNF100, PDE6C, ZNF701, RNF144B, DDIAS, COX8A, MMP11, PIK3IP1, ULBP1, GPR146, RAB11FIP1, ZNF14, PRDM1, SQSTM1, TCTA, OR13A1, UQCC3, STK38L, TMEM209, TGM2, TMPRSS6, SLC17A8, ZSCAN20, PPP2R3B, ASIC3, ZNF770, EGR3, ICAM5, EGLN1, HYCC1, DCST2, SERPINA1, LEAP2, GEN1, MMP1, SELENOW, LRRC8D, TMEM106A, TIGD7, SAP30L, ZBTB2, CYB561D2, ZBTB21, AP4E1, RASL11A, ZNF607, ZNF189, ZNF177, CDKN3, TIGD2, SLC25A45, INSL3, KREMEN2, POLR3C, STRC, MCM2, ZBTB26, PER1, PIMREG, ZFP37, DCAF6, BRCA2, SMN2, FGGY, TRAPPC9, MYH16, SLC10A5, ZSCAN5A, CIT, FIGN, ANO7, COMTD1, POMZP3, GTF2H1, FGF9, FBXL15, ZNF761, HBEGF, PRAF2, AKR1B1, HIVEP2, CDK5RAP3, ELF1, SSBP2, AZI2, CADPS2, CREM, LMF1, VDR, PRG4, CTAGE6, OGDHL, DCTN3, MED20, VAMP2, CTAGE9, CCNB1, PSME3, TIGAR, GDPGP1, CRELD1, RDH16, LOC400499, SAA2, MMP10, TPST1, BPNT1, ZBTB38, BAG2, RCAN2, HLA-DPA1, LTBP4, KIF1A, ZNF41, SLCO1B3, UBE2D1, ZNF469, FAS, BNIP3L, N4BP1, POLR2L, ZNF547, FAM111B, BCAS4, CARMIL3, SHOC1, ATF7IP2, SDR42E1, MIEN1, HPS5, PSORS1C2, GBE1, ST3GAL2, C14orf132, CHURC1, SLC4A8, NBEA, GPX4, TERT, ARHGAP33, TSR1, RASA4, PIF1, ZNF557, FAM120C, IFITM10, APPBP2, WNT9A, IGFL2, HLA-DMA, NR4A1, RAB37, TIMP1, NAPSA, DHRS1, SLC12A5, LHX2, CCDC146, LYRM1, HIPK4, GPHRB, CPS1, IFIT3, CA12, AMY2B, MANBA, HAGH, SACS, POLD4, SOWAHC, AKR1C1, NEK2, FSBP, SCARF2, ZNF273, RPS10-NUDT3, CST6, COPG2, ZNF350, IAH1, MSH5, GALE, TJP3, SGK1, TNFRSF12A, ALDH4A1, HIVEP1, GOT1, TPM2, TSPEAR, GSDMD, CHAF1B, UBE2C, LYPD5, C1orf116, SBF2, NIPSNAP3A, EMID1, FGF1, FLG, RASIP1, YBX2, VGF, ADM, THAP5, C1QTNF3, ARRDC3, ARHGAP11A-SCG5, LOC102724428, CCDC110, TMPRSS11E, GPATCH4, LGALS9, ZNF544, FSCN2, TET2, ZC3HAV1L, SAT1, PCYOX1L, ADAM12, NDST1, LASP1NB, SH3PXD2A, ETHE1, CALML6, IFI27L2, ZFAND2A, LYPD3, SLC9A9, CORIN, UNC5A, KLRD1, CFAP44, CRHR1, TBX2, ENKUR, HS6ST2, ZFP90, FOSL2, DNM1, ZNF525, TMEM8B, TP73, ZNF548, RRAS, MTRR, NME6, EBI3, SYT5, HLA-DQB2, NDUFA7, VAMP5, CD151, GALT, SNX22, CDC45, KRT37, BBS9, SKA3, CNTFR, SACK1H, PGLYRP3, KLRK1, SEMA3E, MED22, CCDC121, ANKRD11, CYP46A1, UBE2E1, TCHH, CD74, ZNF468, GPAT3, NAT1, FIBP, CCDC171, RASSF2, NOD2, ZNF674, PRR20G, EID3, MT2A, FBXO42, GPX2, MARCHF4, SERPINB2, IL6R, JPT1, SPATA12, ANO1, CTU2, HCN4, ZNF441, SETD1B, CENPQ, TBCD, MSANTD7, TRPV6, PODXL2, ALPK1, ZNF283, GGT7, COX19, GPM6A, GINS3, PIGA, ZC3H12C, PDE4C, GJD3, CA2, BCAM, F3, WDPCP, MAN1C1, ESRRB, BCL11B, SRPK3, RSAD1, ZBTB12, DDX18, SUN2, LYNX1, ZSWIM3, NKAPD1, PPP4R3A, CLSPN, TM7SF2, FOXD4L1, FAM43A, IRGQ, GRAMD1B, LTB4R, IFIT5, DMRT1, ZFHX3, UTP14C, SIRPA, ATP5IF1, KIF17, CCNE2, SLC35D1, USP53, GAL3ST4, GATA6, DIPK2A, ZSCAN31, ARL6IP1, UBE2S, TACC3, N4BP2L1, SPTBN4, ZBTB1, RNF223, CRYL1, ANKRD37, SFXN2, ZNF473, LATS1, LRRC15, H2BC4, TRMT10A, REEP2, LDHA, AK7, C1QTNF12, PDK3, THRAP3, P4HA3, CREG2, CKMT1B, CLDN23, SAT2, DRAP1, VSIR, LIPE, JOSD1, ZNF816, TROAP, HAPLN3, HES2, ID2, H2AC18, CCDC142, GPR75, BLOC1S4, TMEM144, KRTAP2-2, ACTC1, ZNF572, ZFP36L2, EN2, CCDC148, INO80, ZNF200, LIG4, GXYLT1, SFR1, PLEKHG2, ZSCAN32, CYP2C18, REPS2, ALAS1, SUZ12, DIRAS3, ZNF808, ANKRD2, POLE2, WDR83, CHCHD6, PLAGL2, H2AX, STARD10, MTRFR, CDC7, CHML, WNT10B, MKX, CECR2, SARDH, MCM4, IFI6, MCM5, CTR9, MROH6, ZNF146, AIG1, SCFD2, SLC67A1, TNFRSF18, CCDC85B, FITM1, ZNF181, GCC1, ZNF485, TGS1, HLA-DRB1, OS9, ITGA5, GABARAP, SORL1, GPIHBP1, SLC7A11, TFRC, POP1, KLRC2, LEMD1, RECK, ADGRV1, LRRC39, RUMY2, PWWP3B, ZNF436, ZNF280B, GPR137C, CIMAP2, MIMS1, ID3, ZNF750, PSMD12, DBP, TENT5B, PSME2, FEM1C, CALCR, POLR3GL, HOXC13, PPIF, MLH3, HYI, AGBL5, SKIL, ZNF430, SPATA31H1, ITIH2, PPP1R3D, PPA2, SRGN, UNC79, C10orf105, MAPK15, SELENON, APBA1, CASP8AP2, SNX21, NUDT6, HTR1D, YJEFN3, CACNA1G, IFNL3, TMEM178A, ZNF843, LRRC8C, FSD1L, PPM1H, NTN5, ADAM15, CCDC74A, CFB, WNT3, CDK5R1, LAMA3, CXCL8, NUDT22, REV3L, TRIM73, ZNF134, ACSM3, GJA3, NKX1-2, ZWINT, ZNF765, ASB9, NPAT, KDM2A, IPPK, AP3M2, RAD51, GPX1, RNF138, RFLNA, SLC25A27, APC, OTUB2, METTL25, BACC1, ZFX, GAS6, NCOA5, IRAK4, UBE2V2, CNTN1, GNG13, DMPK, MARCHF2, TCAIM, GET1-SH3BGR, ZER1, SEZ6L2, NAA38, PDGFB, IL1RAP, ZFTA, FOXD4L5, TMEM160, KIAA0319, WNT16, HLA-DMB, NAGLU, WHRN, ZBED8, SERHL2, ATF6B, AJM1, ACRBP, ID1, HRK, AP3S1, TBX3, SSTR2, ATG16L2, ZSCAN29, HRH1, CKMT1A, GNRH1, ZBED8L, HSPG2, ZNF443, IRF9, HPX, CEACAM1, ST6GALNAC3, PPP1R8, NAPRT, TF, ZACN, ACSF2, IL11, SLC25A13, SCN9A, MLXIPL, MED1, KRR1, MAPK12, H2AC6, TRAPPC6A, P4HA1, TUBAL3, TRIM54, ASPHD1, BLM, ZNF791, AP1M2, UBAP1L
